Paper: PMC3506511
Gene lists read by software from the paper's tables and supplementary files (Rummagene). Names were converted to human gene symbols, whatever the organism studied; row order is not kept.

Column: 1471-2350-13-75-S2.doc-0-Gene
Caption: further evidence that the main genetic abnormality in patients P01A and P01B is their MECP**2**  Additional file 2Genes in Xq28 duplicated in P01A and P01B, listed together with their AutismKB scores  Click here for file
Genes (29): ARHGAP4, ATP2B3, AVPR2, BCAP31, FLNA, GABRA3, GABRQ, HCFC1, IDH3G, IRAK1, L1CAM, MAGEA1, MECP2, NAA10, NSDHL, OPN1LW, OPN1MW, OPN1MW2, PDZD4, PLXNB3, PNCK, PNMA3, PNMA5, PNMA6A, RENBP, SLC6A8, TEX28, TMEM187, ZNF185
